Paper: PMC12820172 (part 1 of 2)
Gene lists read by software from the paper's tables and supplementary files (Rummagene). Names were converted to human gene symbols, whatever the organism studied; row order is not kept.

Column: 41598_2025_Article_32557.nxml-Table_2-Gene
Genes (33): ALDH1A1 ARHGEF10L CD1E CLEC4F COL13A1 CREB3L1 CROCC2 DGKK ENHO EPHB2 FCER1A GGT5 GPR42 GPR84 HBZ MSR1 MYCL OR10Z1 OTOF PNMA2 PNMA8B PRSS33 PTPRU S100A12 SACK1F SCART1 SEZ6L SPP1 TMEM176B TMEM51 TUBB2A UTS2R ZDHHC11B

Column: 41598_2025_32557_MOESM1_ESM.docx-2-Gene
Genes (94): A4GALT ADAM23 ADGRD1 ALDH1A1 ANKRD22 ANXA3 ARG1 ARHGEF10L ART4 AXL BOK CCNA1 CD177 CD1E CLEC4F COL13A1 CREB3L1 CROCC2 CTSE CTSG CYP19A1 DAGLA DBH DEFA3 DGKK ELANE ELOVL4 ENHO EPHB2 ERFE FCER1A FFAR3 FHDC1 FLT4 GCNT4 GGT5 GPR42 GPR84 HBZ HP IGL IL1R2 KCTD14 KLF14 LCN2 LYNX1 LYPD2 MCEMP1 MMP8 MRC2 MSR1 MYCL NELL2 NNMT NOG NRARP OLFM1 OLFM4 OR10Z1 OTOF PCSK9 PGLYRP1 PID1 PNMA2 PNMA6A PNMA8B PRSS33 PRTN3 PTPRU RETN RHAG S100A12 S100A8 SACK1F SCART1 SCGB3A1 SEC14L3 SEZ6L SLC4A10 SLC6A19 SPP1 ST8SIA1 TCN1 TIFAB TIPE3 TMCC2 TMEM176B TMEM51 TUBB2A UTS2R WFDC1 YPEL4 ZDHHC11B ZDHHC19

Column: 41598_2025_32557_MOESM2_ESM.xlsx-Mild-ensg_id
Genes (1376): A3GALT2 ABCA1 ABCA13 ABCB1 ABCB4 ABCC2 ABHD17C ABHD3 ABLIM2 ACOT13 ACOX2 ACSS3 ADAMTS10 ADAMTS2 ADCY9 ADGRB2 ADM ADM2 ADPRHL1 AGAP1 AGAP4 AGTRAP AHDC1 AHNAK2 AIG1 AIM2 AK6 AKAP12 AKAP19 ALDH1L2 ALG14 ALG5 ALOX12B AMIGO1 AMN1 AMOT AMPD2 ANAPC1 ANAPC15 ANKRD2 ANKRD22 ANLN ANO5 ANOS1 ANXA1 ANXA3 AP3B2 AP3S1 APBA2 APBB2 APOBEC3A APOBEC3B APOL6 AQP10 ARG1 ARHGAP11A ARHGAP18 ARHGAP23 ARHGAP29 ARHGAP32 ARHGAP35 ARHGAP42 ARHGEF9 ARLN ASAP2 ASB2 ASGR2 ASPH ASPM ASS1 ASTL ATG3 ATP2C2 ATP5F1C ATP5F1E ATP5ME ATP5MF ATP5MG ATP5MJ ATP5MK ATP5PF ATP5PO ATP6V0E1 ATP6V1D ATP6V1G1 ATP8B4 AURKA AURKB AUTS2 AZI2 AZIN2 AZU1 B2M B3GALNT1 B3GNT7 B4GALT2 BAHD1 BAMBI BATF BATF2 BAZ1A BAZ2B BCL2A1 BCL2L15 BCL6 BCL9L BCOR BEND7 BEST1 BEX1 BFSP2 BHLHA15 BIK BIRC5 BLOC1S1 BLOC1S2 BLVRA BLZF1 BMAL2 BMP6 BOLA3 BORCS7 BPI BRCA1 BRCA2 BRI3 BST1 BST2 BTNL9 BUB1 BUB1B BUD31 C17orf113 C1GALT1C1 C1QA C1QB C1QC C1orf226 C2 C2CD4D C2orf76 C4BPA C9orf72 CA12 CA4 CABP4 CACNA1A CACNA1E CACNA1H CACNA2D3 CADM1 CALD1 CAMK2N1 CAMP CAPN13 CAPZA1 CAPZA2 CARD11 CARD16 CARNS1 CASP1 CASP3 CASP4 CASS4 CASTOR1 CAV1 CBX3 CC2D2A CC2D2B CCDC150 CCDC167 CCDC188 CCDC194 CCDC71L CCDC78 CCDC82 CCDC90B CCL2 CCNA1 CCNA2 CCNB1 CCNB2 CCNE1 CCNE2 CCPG1 CCR2 CCRL2 CCZ1 CD164 CD177 CD1C CD1E CD24 CD274 CD38 CD4 CD5 CD58 CD63 CD70 CDC20 CDC25A CDC42EP3 CDC45 CDC6 CDCA2 CDCA3 CDCA5 CDCA8 CDHR1 CDK1 CDK14 CDKN2C CDKN2D CDKN3 CDT1 CEACAM1 CEACAM6 CEACAM8 CELSR2 CENPA CENPE CENPF CENPI CENPM CENPN CENPU CENPW CEP19 CEP55 CETP CFAP54 CGRRF1 CHAC1 CHAC2 CHCHD1 CHCHD2 CHEK1 CHIT1 CHMP5 CHPF CHST8 CIAO2A CIITA CILP2 CIP2A CIRSR CISD1 CIT CKAP2L CKB CKLF CKS1B CKS2 CLCF1 CLEC12A CLEC12B CLEC1B CLEC2B CLEC4D CLEC4E CLEC5A CLEC6A CLIC1 CLIC4 CLSPN CLTCL1 CLU CLVS1 CMC1 CMC2 CMPK2 CMTM5 CNBD2 CNGA4 CNGB1 CNIH2 CNIH4 CNN1 CNTLN COA6 COL13A1 COL17A1 COL6A3 COMMD3 COMMD6 COMMD8 COPS2 COPS9 COQ8A COX14 COX17 COX5B COX6A1 COX6C COX7A2 COX7B COX7C COXFA4 CR1 CR2 CRACD CREB5 CREG1 CRISP2 CRISP3 CROCC CROCC2 CSTA CTBS CTDSPL CTSD CTSG CWC15 CXCL10 CXCR5 CYP19A1 CYP1B1 CYSTM1 DACH1 DAGLA DBI DCBLD2 DCPH1 DCTN6 DCUN1D5 DDAH2 DDIAS DDIT3 DDX60 DDX60L DEFA3 DEFA4 DEK DENND2C DEPDC1 DEPDC1B DERL3 DHRS9 DIAPH3 DLGAP5 DNAAF19 DNAH17 DNAJA1 DNAJB11 DNAJC1 DNAJC15 DNASE1L3 DNM3 DOC2B DPH3 DPY30 DRAM1 DRC1 DRC8 DSCC1 DTL DTX3L DTX4 DUSP13B DUSP2 DYNC2I2 DYNLT1 DYNLT5 DZIP1L E2F1 E2F7 E2F8 EAF2 EBF4 ECHDC1 ECT2 EDN1 EEIG1 EGF EGFL7 EGR3 EIF2AK2 EIF4A1 ELANE ELL2 ELOC ELOVL3 ELOVL7 EMC2 EMC6 ENHO ENO2 ENY2 EPB41L2 EPHB2 EPSTI1 ERG ERGIC2 ERH ERLEC1 ESAM ESCO2 ESPL1 ESR2 ESYT1 ETFBKMT ETFRF1 ETS1 ETV7 EVI2A EXO1 EXOC3L1 EXOC3L2 EXOC6 EXOSC4 F12 F5 FAAH FABP5 FAM111B FAM151B FAM185A FAM209A FAM209B FAM20A FAM53A FAM89A FAM8A1 FANCL FAR2 FAS FAU FBLN2 FBXL13 FBXL5 FBXO39 FBXO5 FBXO6 FCER1A FCER1G FCGBP FCGR1A FCRL5 FEN1 FFAR3 FGF13 FGF2 FHIP2A FIGN FLNB FMN1 FNDC3B FOSB FOSL1 FRG1 FRMD3 FSTL3 FSTL4 FTL FZD9 G0S2 GADD45B GADD45G GALNT14 GAS6 GASK1B GATA2 GBP1 GBP3 GCA GCOM1 GDF7 GDF9 GET1 GGH GINS1 GINS2 GIPR GJB6 GK GLDC GLDN GLRX GMFG GMNN GNG11 GNG8 GON7 GP6 GP9 GPA33 GPD2 GPR141 GPR160 GPR65 GPR84 GPRC5C GPRC5D GPRIN1 GPSM1 GPX3 GRIK1 GSG1L GSTO1 GTF2B GTF2F2 GTF2H2C GTF2H5 GTSE1 GYG1 H2AC11 H2AC20 H2AC6 H2AC8 H2AJ H2AZ1 H2BC11 H2BC12 H2BC15 H2BC17 H2BC18 H2BC21 H2BC4 H2BC5 H2BC6 H2BC7 H2BC8 H2BC9 H3C10 H3C12 H3C6 H4C4 H4C5 H4C8 H4C9 HASPIN HAT1 HAUS1 HEBP2 HERC5 HERC6 HESX1 HGF HIGD1A HIVEP3 HJURP HK3 HLA-DOA HLA-DPB1 HMGB2 HMGB3 HMGN5 HMMR HORMAD1 HOXA10 HOXA9 HP HPD HPDL HPN HSBP1 HSP90AA1 HSP90B1 HSPA4L HSPA6 HTATIP2 HTRA3 HTRA4 HVCN1 HYCC2 IAH1 ICA1 IDI1 IFFO2 IFI16 IFI27 IFI27L1 IFI27L2 IFI35 IFI44 IFI44L IFI6 IFIH1 IFIT1 IFIT2 IFIT3 IFIT5 IFITM1 IFITM3 IFRD1 IFT172 IFT20 IFT25 IFT56 IFTAP IGF1 IGF2BP3 IGFBP2 IGLL1 IGLL5 IL10 IL11RA IL15 IL15RA IL18R1 IL1RN IL27 IL2RB INAVA INHBA INHBE INKA1 INSC IQGAP3 IRF7 ISG15 ISM1 ITGA1 ITGA2B ITGA7 ITGA9 ITGB3 ITGB4 ITM2C JAG2 JAK2 JCHAIN JTB JUN KANK3 KAZN KCNB1 KCNC3 KCND1 KCNH7 KCNIP2 KCNJ15 KCNJ2 KCNK5 KCNMA1 KCNN3 KCNT1 KCTD14 KIAA1958 KIF11 KIF14 KIF15 KIF18A KIF18B KIF20A KIF23 KIF2C KIF4A KIF5C KIFC1 KIRREL3 KIT KLHDC7B KLHDC8A KLHDC8B KLHL3 KNL1 KPTN KRCC1 KREMEN2 KYNU LAMP3 LAMTOR3 LAMTOR5 LARP1B LARP7 LAT LBH LCN2 LCORL LGALS1 LGALSL LHFPL2 LIF LILRA4 LILRA5 LIMS1 LIN7A LIPM LLGL1 LLGL2 LMAN1 LMNB1 LMNTD2 LMO2 LOC124904411 LONRF3 LRRC37A3 LRRCC1 LRRN1 LRTOMT LSM1 LSM3 LSM5 LTBP1 LTBP4 LTF LTK LY6E LY6G5C LY6G6C LY6G6F LY96 LYNX1 LYRM1 MAB21L3 MACROD2 MAD2L1 MAGOHB MAIP1 MAN1A2 MANF MAOA MAOB MAP2K6 MAPK14 MAPT MARCKS MBOAT2 MCEMP1 MCF2L MCM10 MCM4 MCTP1 MCTP2 MDK MED12L MED7 MELK METTL5 METTL9 MGST1 MILR1 MITF MIXL1 MKI67 MMADHC MMP1 MMP8 MMRN1 MN1 MORN3 MPO MPZ MRPL1 MRPL13 MRPL22 MRPL27 MRPL32 MRPL33 MRPL36 MRPL40 MRPL47 MRPL51 MRPS18C MRPS22 MRPS33 MS4A3 MS4A4A MS4A6A MSC MSR1 MSRB1 MSRB2 MSRB3 MT1E MT1F MT1G MT1X MT2A MTARC1 MTHFD2 MTHFD2L MX1 MXD3 MXRA8 MYBL2 MYBPC3 MYDGF MYL5 MYL6 MYL6B MYL9 MYO10 MYO1E MYZAP MZB1 N4BP3 NAA38 NAIP NAT1 NAT10 NBN NCAPG NCAPH NDC80 NDRG2 NDUFA1 NDUFA2 NDUFA6 NDUFAF2 NDUFB1 NDUFB2 NDUFB3 NDUFS4 NDUFS5 NEB NECAB1 NECTIN1 NEIL3 NEK2 NELL2 NEO1 NEXN NF1 NFIB NFU1 NICOL1 NIPSNAP3A NKD1 NLRC3 NME1 NME8 NMI NMRK1 NNMT NOP10 NOXRED1 NPAS2 NPIPB5 NPTXR NR4A1 NSG2 NSMCE2 NT5C3A NT5DC2 NT5E NT5M NTNG2 NUCB2 NUF2 NXPH4 OAS1 OAS2 OAS3 OASL OIP5 OLAH OLFM4 OLR1 OMG OPLAH OR2B6 OR6N1 ORC1 ORM1 OSM OSTC OTOF P2RY1 P2RY12 P3H4 PABPC3 PAG1 PAIP2B PAQR7 PARP12 PARP14 PARP9 PARPBP PBK PCLAF PCMT1 PCNA PCOLCE2 PCSK1N PCSK9 PDCD10 PDCD1LG2 PDE3A PDE5A PF4 PFAS PFDN4 PGLYRP1 PGRMC1 PHF11 PHF5A PHGDH PHTF1 PID1 PIF1 PIGBOS1 PIK3C2B PIM3 PIMREG PIN4 PIP4P2 PIR PIWIL4 PKHD1L1 PKMYT1 PLA2G4A PLAAT2 PLAC8 PLAU PLCG1 PLD4 PLEKHD1 PLEKHG4 PLK1 PLK4 PLOD2 PLPP3 PLPPR3 PLSCR1 PLXDC1 PLXNA1 PM20D1 PMCH POC1A POLE2 POLE4 POLQ POLR3G POMP POU6F1 PPARG PPBP PPIB PPL PPP2R3C PPP4R2 PRAG1 PRDX4 PRKAR2B PRKG1 PROS1 PROX2 PRR12 PRRG2 PRRT4 PRTN3 PRXL2A PSAT1 PSMA3 PSMA4 PSMA6 PSMC2 PSMC6 PSTPIP2 PTCD1 PTGFR PTGR1 PTPRS PTTG1 PYCR1 PYGM QPCT RAB13 RAB24 RAB31 RAB32 RAB33B RAB5IF RAB6B RABGEF1 RAD51 RAD51AP1 RAD54L RAI1 RAP1GAP RAPGEF1 RASA3 RASA4 RASA4B RBBP8 RBIS RBKS RBM11 RBP7 RBX1 RECQL4 REM2 RETN RGS16 RGS18 RHOT1 RIDA RMI2 RMP24 RNASE1 RNASE2 RNASE3 RNF13 RNF175 RNF181 RNF7 ROMO1 RPA3 RPH3A RPL11 RPL21 RPL22L1 RPL23 RPL24 RPL26 RPL26L1 RPL27 RPL31 RPL34 RPL35 RPL35A RPL37 RPL39 RPL39L RPL41 RPL9 RPS15A RPS19BP1 RPS24 RPS27L RPS7 RRAGD RRM2 RSAD2 RSPH9 RTL6 RTN1 RTN4R RTP4 RUNX3 RWDD1 RYR1 S100A12 S100A6 S100A8 S100A9 S100P S1PR1 S1PR3 SALL2 SAMD9 SAMD9L SAMSN1 SAT1 SBK1 SCARB2 SCART1 SCN1B SCN2B SCO2 SDC1 SDF2L1 SDK2 SEC11C SEC24A SEC61G SELENOT SELP SEM1 SEMA3B SEMA4C SEPTIN4 SERPINB1 SERPINB10 SERPINE1 SERPING1 SEZ6L SF3B6 SFN SFRP5 SFT2D1 SGO1 SGO2 SH3BGRL2 SH3BP4 SH3D19 SH3GLB1 SHCBP1 SHISA5 SHROOM4 SIGLEC1 SIGLEC5 SIPA1L3 SIRPD SKA1 SKA3 SKI SLC12A7 SLC12A8 SLC16A11 SLC16A14 SLC22A1 SLC22A4 SLC26A8 SLC28A3 SLC2A3 SLC2A5 SLC30A1 SLC35A1 SLC38A11 SLC39A8 SLC44A1 SLC45A1 SLC45A3 SLC4A3 SLC60A1 SLC7A11 SLC9A3 SLCO4A1 SLF1 SLFN12 SLIRP SLITRK4 SLPI SLU7 SMAD7 SMARCD3 SMC4 SMIM10 SMIM10L2A SMIM20 SMIM26 SMIM3 SMTNL1 SNRNP27 SNRPD1 SNRPD2 SNRPE SNRPG SNX16 SOCS3 SPA17 SPACDR SPAG4 SPAG5 SPATA1 SPATC1 SPATS2 SPATS2L SPC24 SPC25 SPDYC SPIB SPN SPOCK2 SPON1 SQOR SRGN SRP14 SRPK1 SRPX2 SSR3 SSR4 ST3GAL4 ST3GAL6 ST6GALNAC3 STAB2 STARD9 STAT1 STEAP1B STIL STK3 STK32C STMN1 STMN3 STOM STON2 STOX2 STRIP2 SUB1 SUCNR1 SUMO1 SUSD2 SVIP SYN2 SYNPO SYT17 SYTL4 TACSTD2 TAF13 TAF7 TARM1 TASL TBC1D16 TBCA TCEAL9 TCF19 TCN1 TCN2 TCTN2 TDP2 TDRD7 TDRP TEDC2 TEF TENT5A TERT TEX52 TFEC TFF3 TFPI THOC7 TICRR TIFA TIFAB TIMM10 TIMM17A TIMM8B TIMP1 TIPE3 TIPIN TK1 TLR5 TMA7 TMC2 TMCO1 TMEM106C TMEM119 TMEM123 TMEM126A TMEM140 TMEM144 TMEM158 TMEM165 TMEM167A TMEM198 TMEM204 TMEM208 TMEM255B TMEM256 TMEM258 TMEM260 TMEM40 TMEM45A TMEM52B TMEM54 TMEM60 TMEM63C TMEM70 TMEM97 TMSB10 TMT1B TMX1 TNFAIP6 TNFRSF12A TNFRSF17 TNFRSF21 TNFSF10 TNFSF13B TNNI2 TNNT1 TOMM7 TOP2A TOR1B TP53I3 TP53INP2 TPPP TPRKB TPX2 TRAF1 TRIM22 TRIM25 TRIM6 TRIM69 TRIP13 TROAP TRPC6 TRPV4 TSHR TSHZ1 TSLIG1 TSNAX TSPAN9 TTC24 TTC28 TTC9 TTK TTLL7 TUBA8 TUFT1 TXN TXNDC11 TXNDC17 TXNDC5 TXNDC9 TYMS UBA3 UBE2C UBE2D1 UBE2F UBE2J1 UBE2S UBE2T UBE2V2 UBL5 UBQLNL UCHL1 UCHL3 UGCG UNC13B UNC5A UPK2 UPP1 UQCC6 UQCR10 UQCR11 UQCRB UQCRH UQCRHL UQCRQ USP18 UTS2R VAMP5 VBP1 VCAN VEPH1 VNN1 VPS29 VPS9D1 VSIG10L VSIG4 WASF1 WASHC3 WBP4 WDHD1 WDR38 WFDC1 WNT1 WNT10B WNT5B WSB1 XAF1 XKR3 XRCC2 XRCC4 YAF2 ZBED11 ZBED3 ZBP1 ZBTB32 ZBTB4 ZBTB40 ZBTB46 ZC3H15 ZCCHC10 ZCCHC2 ZCRB1 ZDHHC19 ZFAND2A ZNF135 ZNF154 ZNF20 ZNF222 ZNF230 ZNF396 ZNF429 ZNF438 ZNF469 ZNF577 ZNF584 ZNF593 ZNF593OS ZNF608 ZNF684 ZNF713 ZNF763 ZNF831 ZNF835 ZNF853 ZNG1B ZSCAN18 ZUP1 ZWINT

Column: 41598_2025_32557_MOESM2_ESM.xlsx-Moderate-ensg_id
Genes (1428): A3GALT2 AANAT ABCA1 ABCA13 ABCA6 ABCB1 ABCC2 ABCC6 ABHD17C ABLIM3 ABO ABTB3 ACE ACOT11 ACOT7 ACOX2 ACOXL ACRBP ACSL1 ACSS3 ACTA2 ACVRL1 ADAM23 ADAM9 ADAMTS10 ADAMTS2 ADAMTSL5 ADCY9 ADGRA3 ADGRB2 ADGRG1 ADM ADM2 ADORA3 ADPRHL1 AGAP1 AGAP4 AGRN AGTRAP AHNAK2 AIM2 AIRE AK5 AKAP12 AKAP19 AKAP5 AKR1C1 ALDH1L2 ALG14 ALG5 ALOX15B ALOX5AP ALPK3 ALPL AMIGO1 AMN1 AMOT AMPD2 ANG ANKRD2 ANKRD22 ANKRD24 ANKRD35 ANKRD9 ANLN ANO7 ANOS1 ANXA3 AP1M2 AP3B2 AP5B1 APBA2 APBB2 APOBEC3A APOBEC3B APOE AQP10 AQP11 ARG1 ARHGAP11A ARHGAP23 ARHGAP42 ARHGEF9 ARMC12 ART4 ARVCF ASB2 ASGR2 ASPH ASPM ASS1 ATAD2 ATP1B2 ATP2C2 ATP5PF ATP6V1C2 ATP8B4 AUNIP AURKA AURKB AUTS2 AZU1 B3GAT1 B3GNT8 B4GALT2 B4GALT5 BAK1 BAMBI BATF BATF2 BATF3 BCL11B BCL2L15 BCL6 BCL9L BEND7 BEX1 BFSP2 BHLHA15 BHLHE41 BICDL2 BIK BIRC5 BLOC1S1 BLVRA BMAL2 BMP6 BMP8A BMX BNC2 BNIPL BOLA3 BPI BRCA1 BRCA2 BRI3 BRIP1 BSND BST1 BST2 BTG3 BTN1A1 BUB1 BUB1B C13orf46 C1GALT1C1 C1QB C1QC C1QTNF12 C1orf226 C2 C2CD4D C3 C3AR1 C4BPA CA12 CA4 CA5B CABLES1 CABP4 CACNA1A CACNA1E CACNA1H CACNA2D3 CACNB1 CACNG6 CACNG8 CADM1 CALD1 CAMK1 CAMP CAPG CAPN13 CARMIL1 CARNS1 CASS4 CAV1 CAV2 CC2D2A CCDC150 CCDC167 CCDC17 CCDC188 CCDC194 CCDC34 CCDC62 CCDC71L CCM2L CCNA1 CCNA2 CCNB1 CCNB2 CCNE1 CCNE2 CCNF CCR10 CCR2 CCR4 CCRL2 CD160 CD177 CD1C CD1E CD24 CD244 CD274 CD38 CD4 CD40LG CD5 CD59 CD63 CD70 CDA CDC20 CDC25A CDC42EP3 CDC45 CDC6 CDCA2 CDCA3 CDCA5 CDCA7 CDCA8 CDH13 CDHR1 CDHR3 CDK1 CDK14 CDK20 CDKN1C CDKN2A CDKN2C CDKN3 CDT1 CEACAM1 CEACAM4 CEACAM6 CEACAM8 CEBPE CELF3 CENPA CENPE CENPF CENPH CENPI CENPM CENPN CENPU CENPW CEP126 CEP128 CEP295NL CEP55 CEP97 CES1 CETP CFAP298-TCP10L CFAP54 CFAP77 CHAC1 CHAC2 CHAF1B CHD7 CHEK1 CHIT1 CHMP5 CHPF CHRNA2 CHST8 CIITA CILP2 CIP2A CIT CITED4 CKAP2L CKAP4 CKB CKS1B CKS2 CLCF1 CLDN9 CLEC10A CLEC11A CLEC12A CLEC18A CLEC18B CLEC1B CLEC4D CLEC4F CLEC5A CLIC3 CLIC4 CLIC5 CLMN CLNK CLSPN CLTCL1 CLU CLVS1 CMKLR1 CMPK2 CMTM5 CNGA4 CNGB1 CNIH2 CNIH4 CNKSR1 CNN1 CNR2 COA6 COL17A1 COL7A1 COPZ2 COX7A2 COXFA4 CPNE5 CR1 CRACD CREG1 CRELD2 CRIP2 CRISP2 CRISP3 CROCC2 CRYBB1 CSF1 CSF1R CSTA CTDSPL CTF1 CTSD CTSG CYB561 CYP17A1 CYP19A1 CYP1B1 CYP2U1 CYP4F22 CYSLTR2 CYSTM1 CYTH3 DAAM2 DACH1 DAGLA DBN1 DBNDD2 DDAH2 DDIAS DDIT3 DDX60 DEFA3 DEFA4 DENND2C DENND5B DEPDC1 DEPDC1B DERL3 DHCR24 DHDH DHRS13 DIAPH3 DIXDC1 DLG5 DLGAP5 DNA2 DNAH17 DNAJB11 DNAJB13 DNAJC15 DNASE1L3 DOC2B DOCK9 DRAM1 DRC7 DRC8 DSCC1 DST DTL DUSP13B DUSP2 DYNC2I2 DYNLT5 DYRK2 DZIP1L E2F1 E2F2 E2F7 E2F8 EAF2 EBLN2 ECE1 ECT2 EEF2K EEIG1 EFCAB12 EGF EGFL7 EGR1 EGR3 EIF2AK2 EIF4A1 ELANE ELL2 ELOVL3 EME1 EMID1 ENHO EOMES EPHB2 EPN2 EPOP EPSTI1 ERCC6L ERFE ERG ERLEC1 ESAM ESCO2 ESPL1 ESR2 ESYT1 ETFBKMT ETS1 ETV7 EVA1B EXO1 EXOC3L1 EXOC3L2 EXOSC4 EZH2 F12 F5 FAAH FABP5 FAM111B FAM151A FAM151B FAM174B FAM209A FAM209B FAM20A FAM53A FAM8A1 FAR2 FAS FBXL13 FBXO39 FBXO5 FBXO6 FCAR FCER1A FCER1G FCGBP FCGR1A FCRL3 FCRL5 FEN1 FFAR3 FGF13 FGFR4 FGFRL1 FIGN FILIP1L FKBP11 FKBP9 FLOT1 FMNL3 FN1 FNDC3B FOLR2 FOSB FOSL1 FOXM1 FPR3 FRMD3 FSTL3 FSTL4 FUT7 FZD9 G0S2 GADD45B GADD45G GALM GALNT14 GAPDH GAS6 GATA2 GBA1 GBP1 GBP6 GCM1 GCOM1 GDF7 GDF9 GFRA2 GGH GINS1 GINS2 GINS3 GINS4 GJB6 GJD3 GLB1L2 GLDC GLDN GLI1 GLTPD2 GMNN GNAO1 GNB3 GNG8 GOLGA8A GP1BA GP6 GP9 GPER1 GPR141 GPR143 GPR153 GPR160 GPR27 GPR42 GPR68 GPR82 GPR84 GPRC5D GPRIN1 GPT2 GPX7 GRB10 GRIK5 GRM2 GRN GSG1L GSTO2 GTSE1 GYG1 H1-2 H2AC11 H2AC20 H2AC6 H2AC8 H2AJ H2AX H2BC11 H2BC12 H2BC15 H2BC17 H2BC18 H2BC21 H2BC4 H2BC5 H2BC6 H2BC7 H2BC8 H2BC9 H3C10 H3C12 H3C6 H4C4 H4C5 H4C8 H4C9 HAS1 HASPIN HEATR9 HELLS HERC5 HESX1 HFE HIBCH HID1 HIVEP3 HJURP HK3 HLA-C HLA-DMB HLA-DPA1 HLA-DPB1 HLA-DQA1 HLF HMGB2 HMGB3 HMGN5 HMMR HOXA9 HP HPD HPDL HPN HRH2 HRH4 HROB HSP90B1 HSPA13 HSPA4L HSPA6 HTRA1 HTRA3 HTRA4 HYCC2 ICA1 IDO1 IFFO2 IFI16 IFI27 IFI27L1 IFI27L2 IFI35 IFI44 IFI44L IFI6 IFIH1 IFIT1 IFIT2 IFIT3 IFIT5 IFITM1 IFITM3 IGF1 IGF2BP3 IGFBP2 IGLL1 IGLL5 IGSF9B IHO1 IL10 IL11RA IL15RA IL18R1 IL1R1 IL1R2 IL1RN IL27 IL2RB IL5RA ILDR1 INAVA INHBA INHBB INHBE INKA1 INSC INSL3 IQCN IQGAP3 IRF4 IRF7 IRS1 ISG15 ISOC2 ITGA2B ITGA7 ITGA9 ITGAM ITGB3 ITK ITM2C JAG2 JAKMIP2 JCHAIN JUN KANK1 KAZN KCNB1 KCNC3 KCND1 KCNG2 KCNJ15 KCNJ2 KCNK5 KCNMA1 KCNN3 KCNS1 KCNT1 KCTD14 KCTD15 KIAA1614 KIAA1958 KIF11 KIF14 KIF15 KIF18A KIF18B KIF1B KIF20A KIF23 KIF2C KIF4A KIFC1 KIT KL KLF14 KLF4 KLF5 KLHDC7B KLHDC8A KLHDC8B KLHL14 KLHL3 KLRK1 KNDC1 KNL1 KPNA2 KPTN KREMEN1 KSR1 L1CAM LAMC1 LAPTM4B LAT LCN2 LCNL1 LDHA LDHAL6A LEP LETM2 LGALS3BP LGALSL LHFPL2 LILRA4 LILRA5 LILRB4 LIMS1 LIN7A LIPM LMAN1 LMNB1 LOC102723475 LOC124904411 LONRF3 LOXHD1 LRFN1 LRG1 LRRC37A3 LRRN1 LTA4H LTBP1 LTF LTK LY6E LY6G5C LY6G6C LY6G6F LYNX1 LYPD2 LYVE1 M1AP MAB21L3 MACC1 MACIR MACROD2 MAD2L1 MAFG MAN1A1 MANF MANSC1 MAOA MAOB MAP1LC3B2 MAP2K6 MAP7 MAPK14 MARCKS MATK MBOAT2 MCEMP1 MCF2L MCM10 MCM2 MCM4 MCM6 MCOLN2 MCTP2 MDK MED12L MELK MESP1 MGAM2 MGLL MGST1 MILR1 MISP3 MIXL1 MKI67 MMP8 MMP9 MMRN1 MN1 MOCS1 MORN3 MOXD1 MPIG6B MPO MRAS MROH6 MRPL12 MRPL22 MRPL51 MS4A14 MS4A3 MS4A4A MS4A7 MSRB1 MSRB2 MSRB3 MT1E MT1F MT1G MT1X MT2A MTARC1 MTFR2 MTHFD1L MTHFD2 MTMR11 MTSS1 MX1 MXRA8 MYB MYBL2 MYBPC3 MYCL MYDGF MYL6B MYL9 MYO10 MYO1D MYZAP MZB1 NAIP NAV2 NCALD NCAPG NCAPG2 NCAPH NDC80 NDRG2 NDUFA6 NDUFB3 NDUFS5 NECAB1 NECAB2 NEIL3 NEK2 NELL2 NET1 NEURL1 NEXN NFATC2 NFE2 NFIB NGFR NHLH1 NID1 NKD1 NLRC3 NME1 NMUR1 NNMT NOCT NOL3 NOP10 NOTCH4 NOXA1 NOXRED1 NPIPB5 NR4A1 NRP1 NRXN2 NSG2 NSMF NSUN7 NT5DC2 NT5DC3 NT5DC4 NT5M NTNG2 NTSR1 NUCB2 NUF2 NXF3 OAS1 OAS2 OAS3 OASL OIP5 OLAH OLFM4 OLFML1 OLIG2 OLR1 OMG OPLAH OPRL1 OR10Z1 OR2B6 OR4D1 OR6N1 ORC1 ORC6 ORM1 OSCAR OSCP1 OSM OSTC OTOF OVGP1 P2RY2 PAICS PALLD PALM2AKAP2 PAQR6 PAQR7 PARM1 PARP9 PARPBP PATJ PBK PCLAF PCNA PCOLCE2 PCSK9 PCYT1B PDCD1LG2 PDE3A PDE6H PDGFA PDGFD PDIA4 PDIA5 PDIA6 PDZD4 PEAR1 PER3 PEX11G PF4 PGD PGLYRP1 PHGDH PHLDA3 PID1 PIF1 PILRB PIM3 PIMREG PIR PIWIL4 PKHD1L1 PKMYT1 PLA2G7 PLAAT2 PLAAT5 PLAC8 PLAU PLBD1 PLCG1 PLCH2 PLD4 PLEKHA7 PLEKHD1 PLEKHH3 PLIN4 PLK1 PLK4 PLOD2 PLPP3 PLPPR3 PLSCR1 PLTP PLXDC1 PLXNA2 PLXNB3 PMCH PMP22 PNMA3 PNPLA1 POC1A PODN POGLUT2 POLE2 POLQ POMP POU2AF1 POU5F1 PPARG PPBP PPIB PPL PPM1J PPP1R14A PPP1R16B PPP2R2B PRCD PRDM11 PRDX4 PRICKLE4 PRKCH PRKG1 PROB1 PROX2 PRR11 PRR5L PRRG2 PRRG4 PRRT4 PRSS23 PRSS27 PRSS33 PRSS53 PRTN3 PRUNE2 PSAT1 PSPH PSTPIP2 PTCRA PTGDR2 PTGFR PTGR1 PTH2R PTK7 PTPN13 PTPRN PTPRS PTPRU PTTG1 PTX3 PXMP2 PYCR1 PYGM QPCT RAB13 RAB31 RAB42 RAB6B RABGAP1L RACGAP1 RAD51 RAD51AP1 RAD51C RAD54L RAI1 RALGDS RAPGEF5 RASA4 RASA4B RBBP8 RBKS RBM11 RCVRN REC8 RECQL4 REEP2 REM2 RET RETN REXO5 RFC4 RFTN1 RGMA RGS12 RGS16 RHAG RHOBTB1 RMI2 RNASE1 RNASE2 RNASE3 RNF144A RNF175 RNF207 RNF208 ROMO1 RORC RPH3A RPL22L1 RPL26L1 RPL39L RPS6KA2 RRAGD RRM2 RSAD2 RSPH9 RTL6 RTN1 RTP4 RUNX3 RYR1 S100A12 S100A8 S100A9 S100P S1PR1 S1PR3 S1PR5 SACK1D SAMD9L SAMSN1 SAP30 SAPCD2 SASH1 SBK1 SCART1 SCD SCN1B SCN5A SCN9A SCO2 SCT SCUBE1 SDC1 SDC2 SDF2L1 SEC11C SEC24A SEC61B SEC61G SEL1L3 SELL SELP SEMA3B SEMA4C SEMA7A SEPTIN4 SERPINB10 SERPINB2 SERPINE1 SERPING1 SEZ6L SF3B6 SFMBT2 SFN SFTPD SGO1 SGO2 SH2B2 SH2D1B SHCBP1 SHISA4 SHISA5 SHKBP1 SHOC1 SHROOM4 SIGLEC1 SIGLEC14 SIGLEC16 SIGLEC5 SIGLEC8 SIL1 SIRPD SIX5 SKA1 SKA3 SLC16A14 SLC1A3 SLC1A4 SLC1A7 SLC22A1 SLC22A14 SLC22A31 SLC22A4 SLC23A3 SLC25A10 SLC25A18 SLC25A34 SLC25A4 SLC26A8 SLC27A2 SLC28A3 SLC29A1 SLC29A4 SLC2A3 SLC2A5 SLC39A8 SLC44A1 SLC45A1 SLC45A3 SLC4A11 SLC4A3 SLC4A4 SLC4A8 SLC6A19 SLC7A11 SLC9A3 SLCO4A1 SLIT1 SLITRK4 SLPI SLX9 SMAD7 SMARCD3 SMC2 SMC4 SMIM1 SMIM10 SMIM3 SMKR1 SMOX SMPD3 SMTNL1 SNED1 SNORC SNRNP25 SNX22 SOCS3 SOFU1 SPACDR SPAG4 SPAG5 SPATC1 SPATS2 SPATS2L SPC24 SPC25 SPDL1 SPDYC SPINK8 SPOCK2 SPON1 SPTSSB SRCIN1 SRGAP1 SRGAP3 SRGN SRM SRPX2 SSC4D SSPN SSR4 SSTR3 ST14 ST6GALNAC3 ST8SIA1 STAB2 STAP2 STARD9 STBD1 STEAP4 STIL STMN1 STOM STOX2 STRIP2 SUB1 SUCNR1 SYN2 SYNPO2 SYT17 SYTL4 TACSTD2 TAGLN TAP1 TARM1 TBXA2R TCF19 TCN1 TCN2 TCTN2 TDRD9 TEDC2 TEF TERT TEX52 TFF3 TG TGFB1I1 TGFB3 TGFBI TICRR TIFA TIFAB TIGIT TIMD4 TIMELESS TIMM10 TIMM8B TIMP1 TIPE3 TIPIN TK1 TLR10 TLR2 TLR5 TM4SF19 TMC2 TMC4 TMEM106C TMEM119 TMEM132D TMEM140 TMEM144 TMEM150B TMEM158 TMEM198 TMEM208 TMEM240 TMEM255B TMEM258 TMEM38A TMEM40 TMEM45A TMEM52B TMEM54 TMEM91 TMEM92 TMT1B TNFAIP6 TNFRSF13B TNFRSF17 TNFRSF21 TNFSF14 TNNT1 TNNT3 TOM1 TOP2A TOX TP53I3 TP53INP2 TP73 TPD52 TPPP3 TPST1 TPX2 TRAF1 TRAIP TRAM2 TRAPPC5 TREML1 TRIM22 TRIM25 TRIM34 TRIM6 TRIM69 TRIM7 TRIP13 TRIP6 TRNP1 TROAP TRPV4 TSHR TSHZ1 TSPAN9 TSPOAP1 TTC24 TTC9 TTK TTYH2 TUBA8 TUBG1 TUFT1 TXN TXNDC11 TXNDC5 TYMS UAP1 UBE2C UBE2J1 UBE2S UBE2T UBQLNL UBTD1 UCHL1 UGCG UGT2B17 ULK2 UNC13B UNC5A UPB1 UPK3B UPP1 UQCC6 UQCRH UQCRHL UQCRQ USP18 UTS2 UTS2R VAMP5 VCAN VEPH1 VIPR2 VMO1 VNN1 VPS9D1 VSIG10 VSIG10L VSIG4 WASF1 WDHD1 WDR62 WDR76 WFDC1 WFS1 WNT1 WNT10B WNT11 WNT5B XAF1 XBP1 XPNPEP2 XRCC2 ZBED3 ZBP1 ZBTB32 ZBTB4 ZC3H12D ZCCHC2 ZDHHC1 ZDHHC12 ZDHHC19 ZFYVE28 ZKSCAN7 ZNF20 ZNF215 ZNF230 ZNF266 ZNF396 ZNF429 ZNF438 ZNF469 ZNF528 ZNF593 ZNF593OS ZNF608 ZNF703 ZNF831 ZWINT

Column: 41598_2025_32557_MOESM2_ESM.xlsx-Discharge-ensg_id
Genes (842): ABCA13 ACOT1 ACOXL ACSS3 ADAMTS2 ADCY9 ADGRB2 ADGRG1 ADPRHL1 AFF2 AGAP1 AGBL5 AHSP AIG1 AIM2 AK6 AKAP19 AKR1E2 ALDH1L2 ALG14 AMOT ANLN ANP32E ANXA1 ANXA3 AP3B2 APOBEC3B APOE AQP10 AREG ARG1 ARHGAP11A ARHGAP23 ARHGAP42 ART4 ASB2 ASPH ASPM ASS1 ATAD2 ATP1B2 ATP23 ATP2C2 ATP5F1C ATP5F1E ATP5ME ATP5MG ATP5MJ ATP5MK ATP5PF ATP8B4 AURKA AURKB AUTS2 AZU1 B3GAT1 B4GALT2 BAMBI BCL2L15 BEX1 BFSP2 BHLHA15 BIK BIRC5 BLOC1S1 BMAL2 BMP6 BOK BOLA3 BPGM BPI BRCA2 BRIP1 BSND BUB1 BUB1B C18orf54 C1QC C1orf226 C21orf58 C2orf76 C3 C4BPA C9orf40 CA1 CA12 CA4 CACNA2D3 CACNG6 CADM1 CALD1 CAMP CAPN13 CASS4 CAV1 CCDC150 CCDC167 CCDC34 CCNA1 CCNA2 CCNB1 CCNB2 CCNE1 CCNE2 CCNF CD177 CD24 CD38 CD4 CD70 CDC20 CDC25A CDC42BPA CDC45 CDC6 CDC7 CDCA2 CDCA3 CDCA5 CDCA7 CDCA8 CDHR1 CDK1 CDKN1C CDKN2C CDKN3 CDT1 CEACAM1 CEACAM6 CEACAM8 CEBPE CENPA CENPE CENPF CENPH CENPI CENPM CENPN CENPU CENPW CEP55 CFAP161 CFAP54 CFAP77 CHAC1 CHAC2 CHAF1B CHEK1 CHIT1 CHMP5 CHPF CHRNA2 CHST8 CIAO2A CILP2 CIP2A CISD1 CIT CITED4 CKAP2L CKB CKS1B CKS2 CLEC12A CLEC1B CLEC4D CLEC4F CLEC5A CLIC4 CLSPN CLTCL1 CLU CLVS1 CMKLR1 CMTM5 CNN1 COA6 COL10A1 COL17A1 COMMD3 COMMD6 COPS9 COPZ2 COX17 COX6C COX7A2 COX7B COX7C COXFA4 CR1L CREG1 CRISP2 CRISP3 CROCC2 CSF1R CSTA CTDSPL CTNNAL1 CTSE CTSG CYP17A1 CYP19A1 CYSLTR2 CYSTM1 CYTH3 DACH1 DAGLA DBI DBNDD2 DCTN6 DDIAS DEFA3 DEFA4 DENND2C DENND5B DEPDC1 DEPDC1B DERL3 DIAPH3 DLGAP5 DNA2 DNAH10 DNAJC15 DNASE1L3 DOC2B DSCC1 DTL DUSP13B DUSP2 DYNC2I2 DYNLT5 DYRK3 DZIP1L E2F1 E2F2 E2F7 E2F8 EAF2 ECT2 EEF1B2 EFNA1 EGF EGFL7 EGR3 ELANE ELL2 ELOB ELOC ELOVL3 ELOVL7 EMID1 ENHO EPSTI1 ERCC6L ERFE ERG ERH ERLEC1 ESCO2 ESPL1 EXO1 EZH2 FAAH FABP5 FAM111B FAM151B FAM20A FAM53A FAR2 FAU FBXO5 FBXO9 FCGR1A FCRL5 FEN1 FGFR1OP2 FIGN FN1 FOLR2 FOSB FOSL1 FOXD2 FOXM1 FSTL1 FSTL3 FUNDC2 FUT4 FZD9 GADD45A GALNT14 GDF9 GGH GINS1 GINS2 GINS3 GINS4 GJB6 GLDC GLDN GMNN GNB3 GNG11 GPR84 GPRC5D GPRIN1 GPX1 GPX7 GRB10 GSG1L GTSE1 GYPA GYPB H2AC20 H2AC25 H2AC8 H2AJ H2AX H2BC11 H2BC12 H2BC15 H2BC17 H2BC5 H2BC6 H2BC7 H2BC9 H3C12 H3C6 H4C4 H4C5 H4C8 H4C9 HACD1 HASPIN HAUS1 HBM HELLS HEMGN HJURP HMBS HMGB2 HMGB3 HMGN5 HMMR HP HPD HPDL HPN HROB HSP90B1 HSPA4L HTRA3 HTRA4 HYAL3 ICA1 IDO1 IFI27 IFI27L1 IFI27L2 IFI44 IFI44L IFTAP IGF1 IGFBP2 IGLL1 IGLL5 IL10 IL2RB IL40 INAVA INHBA INHBB INKA1 IQGAP3 ITGA2B ITGA7 ITGA9 ITGB3 ITLN1 ITM2C JCHAIN KANK1 KANK2 KAZN KCNH2 KCNK5 KCNN3 KEL KIF11 KIF14 KIF15 KIF18A KIF18B KIF20A KIF23 KIF2C KIF4A KIFC1 KIRREL3 KLF1 KLF4 KLF5 KLHDC8A KLHL14 KNL1 KSR1 LAMC1 LAPTM4B LARP1B LCN2 LCNL1 LGALS3 LGALSL LILRA4 LIMS1 LMAN1 LONRF3 LRRC2 LSM1 LSM3 LTBP1 LTF LY6G6C LY96 LYNX1 M1AP MACIR MACROD2 MAD2L1 MAN1A1 MANF MAOA MAOB MAP1LC3B2 MATN2 MCEMP1 MCM10 MCM2 MCM4 MCM6 MED12L MELK MGST1 MILR1 MIXL1 MKI67 MMP8 MMRN1 MN1 MOXD1 MPO MRPL1 MRPL22 MRPL32 MRPL33 MRPL36 MRPL47 MRPL51 MRPS33 MS4A3 MSRB2 MSRB3 MT1E MT1G MTFR2 MTHFD2L MYB MYBL2 MYCL MYDGF MYL6 MYL6B MYL9 MYO10 MYZAP MZB1 MZT2B NAA38 NAV2 NCALD NCAPG NCAPG2 NCAPH NDC80 NDRG2 NDUFA1 NDUFA6 NDUFAF2 NDUFB1 NDUFB3 NDUFS4 NDUFS5 NEIL3 NEK2 NEURL1 NEXN NFASC NFIB NGFR NID1 NME1 NNMT NPPA NR4A1 NRP1 NSG2 NSMCE2 NT5DC2 NT5DC3 NT5M NTAN1 NUCB2 NUF2 NXF3 OIP5 OLAH OLFM4 OLR1 OR10Z1 OR2B6 OR6N1 ORC1 ORC6 ORM1 OST4 OSTC OTOF P2RY12 P2RY2 PAGE2B PAQR7 PAQR9 PARPBP PBK PCLAF PCNA PCOLCE2 PCSK9 PDE3A PDE4A PDE6H PDZD4 PER3 PF4 PF4V1 PFDN4 PGLYRP1 PHGDH PID1 PIF1 PIMREG PIR PIWIL4 PKHD1L1 PKMYT1 PLAAT2 PLAAT5 PLAU PLD4 PLEK2 PLEKHD1 PLK1 PLK4 PLOD2 PLPP3 PLPPR3 PMCH PNMA2 PNP POC1A POGLUT2 POLE2 POLQ POU2AF1 POU5F1 PPARG PPBP PPP1R14A PRDX2 PRDX4 PRDX5 PRDX6 PRF1 PRKAR2B PROS1 PRR5L PRRG2 PRRT4 PRSS23 PRTN3 PRUNE2 PSAT1 PTGES PTGFR PTGR1 PTH2R PTPRS PTTG1 PTX3 PXMP2 PYCR1 RAB13 RAB6B RAD51 RAD51AP1 RAD51C RAD54L RAP1GAP RAPGEF5 RASA4B RBBP8 RBM11 RBX1 RCVRN RECQL4 RET RETN REXO5 RFC4 RFESD RGS16 RGS6 RHAG RHCE RHOBTB1 RIDA RMI2 RNASE1 RNASE2 RNASE3 RNF175 ROMO1 RPA3 RPH3A RPL11 RPL21 RPL22L1 RPL23 RPL24 RPL26 RPL26L1 RPL27 RPL31 RPL34 RPL35 RPL35A RPL39 RPL39L RPL41 RPL7 RPL9 RPS15A RPS21 RPS24 RPS3A RPS7 RRM2 RTL6 RTN1 RUNX3 RWDD1 RYR1 S100A12 S100A8 S100A9 S1PR5 SACK1A SACK1D SAPCD2 SCD SCN1B SCN2B SCRN1 SDC1 SDF2L1 SEC11C SEC61G SELP SEM1 SEMA4C SERF2 SERPINB10 SEZ6L SF3B6 SFN SGO1 SGO2 SH2D1B SH3BGRL2 SH3D19 SHCBP1 SHROOM4 SKA1 SKA3 SLC16A14 SLC25A10 SLC26A8 SLC27A2 SLC28A3 SLC2A5 SLC37A2 SLC44A1 SLC4A3 SLC6A19 SLC9A3 SLCO4A1 SLPI SMAD7 SMARCD3 SMC2 SMC4 SMIM1 SMIM10 SMIM26 SMOX SNRPD1 SNRPD2 SNRPE SNRPG SNX3 SPAG5 SPATA9 SPATC1 SPATS2 SPC24 SPC25 SPDL1 SPDYC SPTA1 SPX SRCIN1 SRPX2 ST6GALNAC3 STAB2 STBD1 STIL STMN1 STOM STOX2 STRIP2 SUB1 SUCNR1 SVIP SYTL4 TACSTD2 TARM1 TBCA TCEAL9 TCF19 TCN1 TEDC2 TEF TENT5C TERT TFF3 TFPI TGFB1I1 TICRR TIFA TIFAB TIMD4 TIMM8B TIPE3 TIPIN TK1 TLCD4 TLN2 TMA7 TMCC2 TMEM106C TMEM119 TMEM158 TMEM198 TMEM256 TMEM269 TMEM40 TMEM45A TMEM52B TMEM54 TMEM63C TMEM92 TMT1B TNFAIP6 TNFRSF13B TNFRSF17 TNFRSF21 TNNC2 TNNT1 TOP2A TP53I3 TP53INP2 TP73 TPST1 TPX2 TRAIP TREML1 TRIP13 TROAP TSHR TSPAN9 TSPOAP1 TTC9 TTK TUBG1 TXN TXNDC17 TXNDC5 TYMS UBB UBE2C UBE2J1 UBE2S UBE2T UBL5 UCHL1 UGCG UGT2B17 UQCR11 UQCRB UQCRH UQCRHL UQCRQ UTS2R VCF2 VEPH1 VRK1 WASF1 WDHD1 WDR62 WDR76 WFDC1 WNT5B XK XRCC2 YEATS4 ZBED3 ZBTB32 ZDHHC19 ZMAT2 ZNF215 ZNF469 ZNF608 ZWINT
